Gene lists read by software from the paper's tables and supplementary files (Rummagene). Names were converted to human gene symbols, whatever the organism studied; row order is not kept.

Genes (16): ATP2C1 CSPP1 DAPK2 DICER1 GSE1 IL5RA LMAN2 LPIN1 MSMP NDFIP2 NFIA RBL2 RIPOR2 SMURF1 TLDC2 ZFPM1
Column: 13223_2019_356_MOESM2_ESM.xlsx-Table_S7-Unnamed_6
Caption: subjects in the IOW F1 discovery sample were all 18 years old, predominantly female (66.**2**)  Additional file 2: This file includes supplemental Tables (S1–S8)—Table S1. Comparison of cell-proportions and lung function variables across the Stage-1 (n = 91) and Stage-2 (n = 279) samples from the IOW F1 Sample. Table S2. Parameter estimates from logistic regression models performed in the Stage-2 sample (ns2 = 279), regressing current asthma status on DNA methylation M-values for all CpGs selected from the Stage-1 analysis. Table S3. Parameter estimates, standard errors, and p-values to compare the IOW F1 results to the ALSPAC replication results for CpGs that yielded an association within a 5% FDR in the Stage-2 analysis. Table S4. Comparing adjustment covariates between the IOW F1 sample and the ALSPAC sample; the within cohort comparisons are testing for differences in these variables between those with and without asthma. Table S5. Results from linear asthma EWAS in IOW F1 (n = 370), in which methylation beta values were regressed on asthma status, unadjusted for possible confounders. Table S6. Results from linear asthma EWAS in IOW F1 (n = 370), in which methylation beta values were regressed on asthmat status, adjusted for sex, CD4T cells, CD8T cells, Monocytes, Natural Killers, Eosinophils, and other Granulocytes. Table S7. CpGs that yielded unadjusted association (p < 0.001) with current asthma in IOW F1 (unadjusted models) that were also identified as having unadjusted associations with current asthma and wheeze at age 7.5 and 16.5 years old in the previously published ALSPAC EWAS. Table S8. Associations between asthma and DNA methylation within the IOW cohort (unadjusted models) at the 14 CpGs that were identified as being asthma associated in a meta analysis of European children

Genes (9): ABCB9 DICER1 LMAN2 LPIN1 MED27 SERPINC1 SLC25A25 STX3 UTP4
Column: 13223_2019_356_MOESM2_ESM.xlsx-Table_S8-Unnamed_6

Genes (8): APTX CHD7 HK1 LITAF MARCHF3 SYNGAP1 TLDC2 UNC45B
Column: 13223_2019_Article_356.nxml--DNAm_distribution
Caption: (CIs) using the pooled IOW samples from stage-1 and stage-2 (IOW F1 n = **3**)  Replication of crude and adjusted associations between M-values and asthma in the ALSPAC (17 years of age, n = 720) sample via logistic regressionGeneUNC45BNUP210LITAF–C20orf118MARCH3APTXHK1CHD7

Genes (8): APTX CHD7 HK1 LITAF MARCHF3 NUP210 TLDC2 UNC45B
Column: 13223_2019_Article_356.nxml--Crude_model

Paper: PMC6657035
